Gene lists read by software from the paper's tables and supplementary files (Rummagene). Names were converted to human gene symbols, whatever the organism studied; row order is not kept.

Genes (6): PECAM1, KDR, VEGFA, DLL4, CDC42, GAPDH
Column: mmc1.docx-0-Gene

Paper: PMC11982305
